Paper: PMC9977603
Source: Rummagene, which extracts columns of genes from supplementary tables. Genes are given as human symbols even where the study used another organism, and not in the table's order.

Column: OS-15-888.nxml--GAPDH
Caption: CCL2CCL3CCL5CCR1CCR5CCR9
Genes (6): CCL2 CCL3 CCL5 CCR1 CCR5 CCR9
